Source: Rummagene, which extracts columns of genes from supplementary tables. Genes are given as human symbols even where the study used another organism, and not in the table's order.

Genes (13): MTF2 SOX9 SMC1A SMC3 OLIG2 SRY TP53 WT1 RUNX2 RCOR3 RNF2 TRIM28 SUZ12
Column: 41598_2023_48425_MOESM7_ESM.xlsx-Table_S6a-Unnamed_1
Caption: included SUZ12 and MTF2, two components of the PRC2 chromatin repressive complex (Supplementary Table **S6**)  Supplementary Table S6

Genes (9): COL13A1 SCX SLC39A14 GATA2 ABTB3 DPYSL3 COMTD1 CHST2 PLA2G3
Column: 41598_2023_48425_MOESM7_ESM.xlsx-Table_S6a-Unnamed_3
Caption: included SUZ12 and MTF2, two components of the PRC2 chromatin repressive complex (Supplementary Table **S6**)  Supplementary Table S6

Genes (18): FBXO2 COL13A1 IRAG1 SNX10 SPHK1 MMP17 FXYD7 TAFA5 ATP10A SFXN3 ABTB3 ADAMTS17 GATA2 FOS ARL4C NR2F2 DPYSL3 FXYD6
Column: 41598_2023_48425_MOESM7_ESM.xlsx-Table_S6a-Unnamed_4
Caption: included SUZ12 and MTF2, two components of the PRC2 chromatin repressive complex (Supplementary Table **S6**)  Supplementary Table S6

Genes (19): B4GALNT1 DYSF SPHK1 RRAD SLC39A14 STX3 FOS SPP1 MMP17 BCAT1 ATF4 NAB2 GSTP1 COL13A1 NR2F2 FXYD7 LRTM2 FXYD6 ADAMTS17
Column: 41598_2023_48425_MOESM7_ESM.xlsx-Table_S6a-Unnamed_5
Caption: included SUZ12 and MTF2, two components of the PRC2 chromatin repressive complex (Supplementary Table **S6**)  Supplementary Table S6

Genes (21): E2F1 SLC7A1 NRTN SPHK1 STX3 MMP17 APOD CPNE8 PANX1 FXYD6 NAB2 ADAMTS17 FXYD7 ABTB3 CHST2 NHERF2 APRT PLSCR3 LRTM2 ICAM1 COL13A1
Column: 41598_2023_48425_MOESM7_ESM.xlsx-Table_S6a-Unnamed_6
Caption: included SUZ12 and MTF2, two components of the PRC2 chromatin repressive complex (Supplementary Table **S6**)  Supplementary Table S6

Genes (24): PLSCR3 SPP1 IP6K3 MARCKSL1 FXYD7 LGALS2 FRZB HTATIP2 HHAT MMP17 APOD CHST2 LRTM2 GSTP1 E2F1 POU3F1 CRLF1 NAB2 ATP10A ABTB3 COX5A SPHK1 NTNG2 PANX1
Column: 41598_2023_48425_MOESM7_ESM.xlsx-Table_S6a-Unnamed_7
Caption: included SUZ12 and MTF2, two components of the PRC2 chromatin repressive complex (Supplementary Table **S6**)  Supplementary Table S6

Genes (22): BCAT1 LGALS1 NHERF2 EMID1 IP6K3 LRTM2 MMP17 MSRA CHST2 NAB2 RASL11B SNX10 MMP24 EGR1 TMOD1 POU3F1 HHAT ATP10A SLC7A1 STX3 GAS6 DYSF
Column: 41598_2023_48425_MOESM7_ESM.xlsx-Table_S6a-Unnamed_8
Caption: included SUZ12 and MTF2, two components of the PRC2 chromatin repressive complex (Supplementary Table **S6**)  Supplementary Table S6

Genes (23): DYSF CEBPB TRIB1 SNX22 MMP17 HHAT ARL4C GRIK3 TOX2 LRTM2 CHST2 ATP10A ST3GAL1 MARCKSL1 CACNA1H TMOD1 CIRBP LCN2 RELT CPNE8 SPHK1 NAB2 POU3F1
Column: 41598_2023_48425_MOESM7_ESM.xlsx-Table_S6a-Unnamed_9
Caption: included SUZ12 and MTF2, two components of the PRC2 chromatin repressive complex (Supplementary Table **S6**)  Supplementary Table S6

Genes (22): UBE2C LGALS2 FOSL2 SYT6 SLC7A1 ST3GAL1 EGR1 RRAD FJX1 ST3GAL6 TOX2 CRLF1 BCAT2 STX3 COX7C NOL3 DYSF SPRYD4 SAMD5 LRTM2 ATP10A NRTN
Column: 41598_2023_48425_MOESM7_ESM.xlsx-Table_S6a-Unnamed_10
Caption: included SUZ12 and MTF2, two components of the PRC2 chromatin repressive complex (Supplementary Table **S6**)  Supplementary Table S6

Genes (23): KCNK2 NRTN MAMLD1 NAB2 EGR1 SNTB1 LGALS1 ATP10A KCNJ8 NFATC2 ICAM1 FRZB FGFR4 CPNE8 POU3F1 SPRYD4 SMYD2 LBH AGTRAP TGIF2 ST3GAL1 DYSF SNX22
Column: 41598_2023_48425_MOESM7_ESM.xlsx-Table_S6a-Unnamed_11
Caption: included SUZ12 and MTF2, two components of the PRC2 chromatin repressive complex (Supplementary Table **S6**)  Supplementary Table S6

Genes (26): KCNK2 LGALS1 IP6K3 COX7C SAMD10 CRLF1 LBH ST3GAL6 PSMB10 NRTN MAMLD1 NAB2 ICAM1 FOSL2 CEBPB ARL4C ATP10A RARA GRIK3 CACNA1H MSRA FJX1 LRTM2 KCNJ8 CIRBP EGR1
Column: 41598_2023_48425_MOESM7_ESM.xlsx-Table_S6a-Unnamed_12
Caption: included SUZ12 and MTF2, two components of the PRC2 chromatin repressive complex (Supplementary Table **S6**)  Supplementary Table S6

Genes (24): TMOD1 CPNE8 SYT4 PTGFRN GAS6 GALE CIRBP RNASE4 FOSL2 SYT6 ATP10A RARA NAB2 TIMELESS COX5B HHAT UBE2C C1QL2 KCNK2 LRTM2 IL34 RRAD ST3GAL1 FJX1
Column: 41598_2023_48425_MOESM7_ESM.xlsx-Table_S6a-Unnamed_13
Caption: included SUZ12 and MTF2, two components of the PRC2 chromatin repressive complex (Supplementary Table **S6**)  Supplementary Table S6

Genes (27): B4GALNT1 SPRYD4 DYSF CPNE8 C1QL2 LPAR2 TRPV2 C2CD4C NRTN ATP10A POU3F1 ST3GAL3 RRAD PTX3 POU6F1 MAMLD1 KCNJ8 CEBPB GDA GALE ARL4C FJX1 SOCS2 TGIF2 GNG2 NFATC2 RARA
Column: 41598_2023_48425_MOESM7_ESM.xlsx-Table_S6a-Unnamed_14
Caption: included SUZ12 and MTF2, two components of the PRC2 chromatin repressive complex (Supplementary Table **S6**)  Supplementary Table S6

Genes (28): PLIN4 FOSL2 PSMB10 LRFN4 IL34 AVPI1 NRTN RAB3B EGR1 NOL3 SCUBE3 SOCS3 RALGPS2 FGFRL1 FJX1 GDA RRAD ATP10A CEBPB COL6A2 CACNA1H ST3GAL6 KCNK2 POU3F1 SOSTDC1 NGFR FBXO2 EMID1
Column: 41598_2023_48425_MOESM7_ESM.xlsx-Table_S6a-Unnamed_15
Caption: included SUZ12 and MTF2, two components of the PRC2 chromatin repressive complex (Supplementary Table **S6**)  Supplementary Table S6

Genes (24): RRAD SCUBE3 NGFR AVPI1 EGR1 POU3F1 GRIK3 KCNJ8 GAS6 BAIAP2 CACNA1H CPNE8 FOSL2 EMID1 VEGFB SYT6 B4GALNT1 FGFR4 RALGPS2 NFATC2 ADAMTS5 STARD10 RARA NDUFA11
Column: 41598_2023_48425_MOESM7_ESM.xlsx-Table_S6a-Unnamed_16
Caption: included SUZ12 and MTF2, two components of the PRC2 chromatin repressive complex (Supplementary Table **S6**)  Supplementary Table S6

Genes (24): LBH KCNK2 COL2A1 MAMLD1 COL6A2 GAS6 CRYM C1QL2 HPCAL1 GRIK3 NTNG2 SFRP5 FJX1 TIMELESS CCK FGFR4 SYT6 NRTN TRIB1 GAP43 TGIF2 FAM13C SYT4 FABP5
Column: 41598_2023_48425_MOESM7_ESM.xlsx-Table_S6a-Unnamed_17
Caption: included SUZ12 and MTF2, two components of the PRC2 chromatin repressive complex (Supplementary Table **S6**)  Supplementary Table S6

Genes (23): NGFR OLFML3 CDA GRIK3 DDAH2 SCUBE3 PTX3 CDH13 LPAR3 SOCS2 FOXP4 GDA TLE6 C1QL2 HPCAL1 CTXN1 CCK NRTN CPNE8 SLC22A8 FABP5 TGIF2 CAST
Column: 41598_2023_48425_MOESM7_ESM.xlsx-Table_S6a-Unnamed_18
Caption: included SUZ12 and MTF2, two components of the PRC2 chromatin repressive complex (Supplementary Table **S6**)  Supplementary Table S6

Genes (21): NOL3 POU3F1 PPL SNCG SOCS3 GULP1 LRFN4 FAM171A2 B4GALNT1 PARVB FOXP4 PTX3 FGFR4 SOCS2 FOSL2 RRAD SNTB1 PCYOX1L MAMLD1 MORC4 PYCR1
Column: 41598_2023_48425_MOESM7_ESM.xlsx-Table_S6a-Unnamed_19
Caption: included SUZ12 and MTF2, two components of the PRC2 chromatin repressive complex (Supplementary Table **S6**)  Supplementary Table S6

Genes (26): BAIAP2 ST3GAL6 SOCS3 HPCAL1 CNIH2 PLK5 ASTN2 SOCS2 FOSL2 JUNB FABP5 CACNA1H RALGPS2 NOL3 NTNG2 CHPF2 KIRREL1 CRYM SHANK2 EGR1 SNCG PPL EMID1 SUSD2 POU3F1 SNTB1
Column: 41598_2023_48425_MOESM7_ESM.xlsx-Table_S6a-Unnamed_20
Caption: included SUZ12 and MTF2, two components of the PRC2 chromatin repressive complex (Supplementary Table **S6**)  Supplementary Table S6

Genes (24): GPR68 MDGA1 FJX1 EHD1 ST3GAL1 POU6F1 SOCS3 CACNA1H SYT6 BAIAP2 ASTN2 KIRREL1 PPL CEBPD GFRA2 FGFR4 FGFBP3 CCK GAS6 EGR1 AVPI1 NGFR CHGB RNASE4
Column: 41598_2023_48425_MOESM7_ESM.xlsx-Table_S6a-Unnamed_21
Caption: included SUZ12 and MTF2, two components of the PRC2 chromatin repressive complex (Supplementary Table **S6**)  Supplementary Table S6

Genes (24): SYT6 SHANK2 MDGA1 NFATC2 PVALB GRIK3 MAMLD1 RPS21 SLC22A8 SOCS3 TAGLN2 SOCS2 LBH BAIAP2 SUSD2 TMEM158 PTX3 PFKFB4 COL2A1 GPR68 TLE6 GAS6 SPRED3 SFRP5
Column: 41598_2023_48425_MOESM7_ESM.xlsx-Table_S6a-Unnamed_22
Caption: included SUZ12 and MTF2, two components of the PRC2 chromatin repressive complex (Supplementary Table **S6**)  Supplementary Table S6

Genes (26): RBP1 SOCS3 MDGA1 RAB3B RAMP2 GDA FAM171A2 VPS37D OLFML3 AVPI1 CITED1 SAMD10 RGL1 CCK TNFRSF12A FAM13C SFRP5 GAP43 FJX1 FOSL2 SNTB1 COL9A3 VTN CEBPB TIMELESS BCL2L12
Column: 41598_2023_48425_MOESM7_ESM.xlsx-Table_S6a-Unnamed_23
Caption: included SUZ12 and MTF2, two components of the PRC2 chromatin repressive complex (Supplementary Table **S6**)  Supplementary Table S6

Genes (29): ASTN2 POU3F1 FBLN2 TNFRSF12A FOXP4 LRFN4 KBTBD3 MDGA1 NSG1 STARD10 PTX3 CEBPD ST3GAL3 CNIH2 SNCA RAB3B RGL1 SOCS3 KIRREL1 RNASE4 AJAP1 FGFBP3 MAMLD1 RAMP2 BAIAP2 ADAMTS5 GAP43 GPC1 ADRA1D
Column: 41598_2023_48425_MOESM7_ESM.xlsx-Table_S6a-Unnamed_24
Caption: included SUZ12 and MTF2, two components of the PRC2 chromatin repressive complex (Supplementary Table **S6**)  Supplementary Table S6

Genes (25): TNFRSF12A BAIAP2 CHPF2 NOL3 ALDH1B1 SOCS2 TIMELESS GDA FBXL15 SOCS3 GPC1 AJAP1 LBH ESYT3 PFKFB4 EMID1 SFRP5 FOSL2 SRD5A1 POU6F1 RBP1 TAMALIN SNTB1 ADAMTS5 CAPN1
Column: 41598_2023_48425_MOESM7_ESM.xlsx-Table_S6a-Unnamed_25
Caption: included SUZ12 and MTF2, two components of the PRC2 chromatin repressive complex (Supplementary Table **S6**)  Supplementary Table S6

Genes (26): CXCL12 GAS6 RGL1 ASTN2 CEBPD TRH DOK4 TGIF2 SLC25A22 SLC22A8 RAMP2 FGFR4 MORC4 LPO PLVAP RXRG KCNMB4 LBH CTXN1 C1QL2 SOX11 SFRP5 SOX4 FABP5 BAIAP2 CAPN1
Column: 41598_2023_48425_MOESM7_ESM.xlsx-Table_S6a-Unnamed_26
Caption: included SUZ12 and MTF2, two components of the PRC2 chromatin repressive complex (Supplementary Table **S6**)  Supplementary Table S6

Genes (24): NSG1 SFRP5 SOCS3 DIRAS1 TAGLN2 GLDN PIPOX FOSL2 HPCAL1 PPL NOL3 POU3F1 TNFRSF12A FABP5 RGS19 LBH CACNB3 BAIAP2 C1QL2 SCUBE1 RXRG SOX11 CCK ANGPT4
Column: 41598_2023_48425_MOESM7_ESM.xlsx-Table_S6a-Unnamed_27
Caption: included SUZ12 and MTF2, two components of the PRC2 chromatin repressive complex (Supplementary Table **S6**)  Supplementary Table S6

Genes (28): PRSS12 GLDN SOCS2 CITED1 ANGPT4 ADAMTS5 AJAP1 TMEM158 CLDN11 OLFM2 COL2A1 TAGLN2 TAMALIN IER5L SUSD2 CTXN1 SCN1B THY1 SRD5A1 CEBPB CACNA1H PTX3 CSRP2 GFRA2 C1QL2 CCDC107 ANKRD39 GAP43
Column: 41598_2023_48425_MOESM7_ESM.xlsx-Table_S6a-Unnamed_28
Caption: included SUZ12 and MTF2, two components of the PRC2 chromatin repressive complex (Supplementary Table **S6**)  Supplementary Table S6

Genes (27): NLGN2 FBLN2 TNFRSF12A SNTB1 NOL3 CACNB3 LBH CLDN12 TAGLN2 AHR CTXN1 ANKRD39 SYT6 PPL ADAMTS5 SNCA BAIAP2 GPC1 PVALB RBM43 PANX1 CEBPB CASZ1 SOX11 SOCS3 CELA1 TAMALIN
Column: 41598_2023_48425_MOESM7_ESM.xlsx-Table_S6a-Unnamed_29
Caption: included SUZ12 and MTF2, two components of the PRC2 chromatin repressive complex (Supplementary Table **S6**)  Supplementary Table S6

Genes (28): CXCL12 ASTN2 SOX4 MDGA1 ITPR3 LRRFIP1 SOCS3 RPS21 AHR SEMA3G TNFRSF12A RBP1 LBH NLGN2 RXRG N4BP3 NOL3 CEBPD PRSS12 CTXN3 HHAT SHANK2 CDH13 LMO2 PARD6B SEMA6C JUNB AVPI1
Column: 41598_2023_48425_MOESM7_ESM.xlsx-Table_S6a-Unnamed_30
Caption: included SUZ12 and MTF2, two components of the PRC2 chromatin repressive complex (Supplementary Table **S6**)  Supplementary Table S6

Genes (27): ADD3 PLVAP CELA1 SCUBE3 MVP FOSL2 DIRAS1 MDGA1 SEMA4G TAMALIN SOX4 FABP5 KCNMB4 CACNB3 CAPN1 GFRA2 TSPAN4 SCUBE1 ADRA1D BAIAP2 NHERF2 FBLN2 SLC25A22 C1QL2 NMU TMEM158 NOL3
Column: 41598_2023_48425_MOESM7_ESM.xlsx-Table_S6a-Unnamed_31
Caption: included SUZ12 and MTF2, two components of the PRC2 chromatin repressive complex (Supplementary Table **S6**)  Supplementary Table S6

Genes (25): GAS6 TAGLN2 CCK SFRP5 CACNB3 TMEM41A TIMCC FLOT1 PPA1 SOX4 SOX11 CEBPD FGFR4 TIPE1 MDGA1 AJAP1 RBM43 OLFM2 LMO2 HRK TNFRSF12A SMARCD3 ARHGEF25 NMU SEMA3G
Column: 41598_2023_48425_MOESM7_ESM.xlsx-Table_S6a-Unnamed_32
Caption: included SUZ12 and MTF2, two components of the PRC2 chromatin repressive complex (Supplementary Table **S6**)  Supplementary Table S6

Genes (25): SOCS3 SPRED3 CDH13 CXCL12 CASZ1 RAMP2 CLEC2D HPCAL1 CRELD2 SFRP5 IRF1 JUNB THY1 RAB3B NMU EGR1 TINAGL1 SOX4 CTXN1 OLFM2 B4GALT5 RASIP1 TAGLN2 PTX3 DOK4
Column: 41598_2023_48425_MOESM7_ESM.xlsx-Table_S6a-Unnamed_33
Caption: included SUZ12 and MTF2, two components of the PRC2 chromatin repressive complex (Supplementary Table **S6**)  Supplementary Table S6

Genes (26): SNCG NGFR SOX4 ARRB1 JUND TMEM158 KCNMB4 TSPAN4 TBCA FAM178B NPTX2 CCDC136 GDNF SNTB1 EGFL8 MDGA1 IER5L NSG1 TNFRSF12A CTXN1 HPCAL1 CADPS2 FJX1 CXCL12 CAPN1 CITED1
Column: 41598_2023_48425_MOESM7_ESM.xlsx-Table_S6a-Unnamed_34
Caption: included SUZ12 and MTF2, two components of the PRC2 chromatin repressive complex (Supplementary Table **S6**)  Supplementary Table S6

Genes (26): ARHGEF25 TIPE1 ASTN2 GULP1 ADAMTS5 PLVAP AHR DLK2 GPR27 RBP1 MDGA1 CXCL12 VTN SFRP5 JUNB ATP5F1E SSBP4 TNFRSF12A BAIAP2 SNCA FBLN5 FLOT1 KANK4 CACNB3 POU3F1 IER5L
Column: 41598_2023_48425_MOESM7_ESM.xlsx-Table_S6a-Unnamed_35
Caption: included SUZ12 and MTF2, two components of the PRC2 chromatin repressive complex (Supplementary Table **S6**)  Supplementary Table S6

Genes (24): SEMA6C PTPN5 OLFM2 CCDC136 DIRAS1 ENTPD7 SCUBE1 RGL1 HMGA1 EGFL8 DLK2 STARD10 BAIAP2 LBH TIMCC IRF1 NLGN2 CHGB SCN1B FGFBP3 GATA2 FOS IL17B ITPR3
Column: 41598_2023_48425_MOESM7_ESM.xlsx-Table_S6a-Unnamed_36
Caption: included SUZ12 and MTF2, two components of the PRC2 chromatin repressive complex (Supplementary Table **S6**)  Supplementary Table S6

Genes (24): PANX1 LRRFIP1 JUNB SLC7A1 TAGLN2 FOSL2 CEBPB JUND SAMD5 CACNB3 ITM2A AJAP1 CDH13 TGIF2 CAPN1 DLK2 CXCL12 TNFRSF12A GULP1 NPTX2 TAMALIN SFRP5 HRK MDGA1
Column: 41598_2023_48425_MOESM7_ESM.xlsx-Table_S6a-Unnamed_37
Caption: included SUZ12 and MTF2, two components of the PRC2 chromatin repressive complex (Supplementary Table **S6**)  Supplementary Table S6

Genes (22): NLGN2 SFRP5 RBM43 CEBPD LYSMD2 TINAGL1 SNCA COL2A1 MARCKSL1 SSBP4 RAMP2 FOS IER3 IFFO2 SOCS2 VGF CXCL12 HMGA1 ST8SIA5 TSPAN4 CACNG5 MYL6B
Column: 41598_2023_48425_MOESM7_ESM.xlsx-Table_S6a-Unnamed_38
Caption: included SUZ12 and MTF2, two components of the PRC2 chromatin repressive complex (Supplementary Table **S6**)  Supplementary Table S6

Genes (22): VGF GLDN TOMM7 FBXL15 LRFN4 KCNMB4 MDGA1 SLC7A1 DKK3 TNFRSF12A RAB3B HSF4 COX6A1 DOK4 SOX4 ST8SIA5 CIRBP SOCS3 RPRM IRF1 BAIAP2 COL9A3
Column: 41598_2023_48425_MOESM7_ESM.xlsx-Table_S6a-Unnamed_39
Caption: included SUZ12 and MTF2, two components of the PRC2 chromatin repressive complex (Supplementary Table **S6**)  Supplementary Table S6

Genes (21): NPTX2 IFFO2 RXRG LLPH JUND TMEM14A NAB2 HRK MDGA1 POLR2H MVP RGL1 IRF1 GCSH DOK4 CAPN1 ADAMTS5 MEIS3 PPL SFRP5 SEMA6B
Column: 41598_2023_48425_MOESM7_ESM.xlsx-Table_S6a-Unnamed_40
Caption: included SUZ12 and MTF2, two components of the PRC2 chromatin repressive complex (Supplementary Table **S6**)  Supplementary Table S6

Genes (23): PRR7 VGF ITPR3 ANXA2 AJAP1 MVP SFRP5 RPL34 JUNB LBH LLPH RBM43 AMOTL1 RGL1 IER3 CHGB CPNE8 FBXL15 SSBP4 NR2F2 GPR27 GFRA2 SRD5A1
Column: 41598_2023_48425_MOESM7_ESM.xlsx-Table_S6a-Unnamed_41
Caption: included SUZ12 and MTF2, two components of the PRC2 chromatin repressive complex (Supplementary Table **S6**)  Supplementary Table S6

Genes (20): TAMALIN GSDMA FGFBP3 TNFRSF12A RBM43 CSRP2 SOX11 NOL3 FRZB ADD3 PPL METRNL LRRFIP1 C1QL2 JUNB EGR1 RAMP2 HSF4 GLDN ARRB1
Column: 41598_2023_48425_MOESM7_ESM.xlsx-Table_S6a-Unnamed_42
Caption: included SUZ12 and MTF2, two components of the PRC2 chromatin repressive complex (Supplementary Table **S6**)  Supplementary Table S6

Genes (22): UNC119 SNTB1 OLFM2 GPC1 CEBPB PARD6B LMO2 PLVAP TMEM158 TMEM177 POU3F1 CHGB GPX4 RPRM GLDN GFRA2 IRF1 RXRG NLGN2 CACNB3 AMOTL1 HHAT
Column: 41598_2023_48425_MOESM7_ESM.xlsx-Table_S6a-Unnamed_43
Caption: included SUZ12 and MTF2, two components of the PRC2 chromatin repressive complex (Supplementary Table **S6**)  Supplementary Table S6

Genes (20): NPTX2 SNTB1 TOMM7 CEBPD EMID1 JUNB CACNG5 FGFR4 ADRA1D SEMA6B SOX11 RPRM GULP1 NHERF2 COL16A1 KCNMB4 SLC25A22 RXRG ASTN2 LRRFIP1
Column: 41598_2023_48425_MOESM7_ESM.xlsx-Table_S6a-Unnamed_44
Caption: included SUZ12 and MTF2, two components of the PRC2 chromatin repressive complex (Supplementary Table **S6**)  Supplementary Table S6

Genes (21): CASZ1 RBM43 GDNF RPRM OLFM2 HPCAL1 BAIAP2 EHD1 CXCL12 TUBB3 CACNB3 CACNA1H IER3 VGF ASTN2 GLDN KCNJ12 METRNL GADD45A HOXB8 LCN2
Column: 41598_2023_48425_MOESM7_ESM.xlsx-Table_S6a-Unnamed_45
Caption: included SUZ12 and MTF2, two components of the PRC2 chromatin repressive complex (Supplementary Table **S6**)  Supplementary Table S6

Genes (19): VTN CPNE8 RBM43 LYSMD2 GLDN TOMM7 KCNMB4 MDGA1 TMEM158 CADPS2 PPL CRLF1 ANXA2 COL2A1 CACNG5 SOX11 HOXB7 SYT6 GPX4
Column: 41598_2023_48425_MOESM7_ESM.xlsx-Table_S6a-Unnamed_46
Caption: included SUZ12 and MTF2, two components of the PRC2 chromatin repressive complex (Supplementary Table **S6**)  Supplementary Table S6

Genes (19): KLK9 PRSS12 NHERF2 PTPN5 PTPRN B4GALT5 LYSMD2 IL34 SNTB1 CADM3 FLOT1 INPP4A SOX11 CITED1 FAM162A ADRA1D CACNB3 IFNGR2 GLDN
Column: 41598_2023_48425_MOESM7_ESM.xlsx-Table_S6a-Unnamed_47
Caption: included SUZ12 and MTF2, two components of the PRC2 chromatin repressive complex (Supplementary Table **S6**)  Supplementary Table S6

Genes (21): TMEM158 TMEM41A MDGA1 NFATC2 HMGA1 NRTN TMEM160 TAMALIN CASZ1 SOX4 IER5L HOXB8 GPR27 NOL3 CPNE8 GADD45A KLK8 NLGN2 B4GALT5 RPRM ATP5MF
Column: 41598_2023_48425_MOESM7_ESM.xlsx-Table_S6a-Unnamed_48
Caption: included SUZ12 and MTF2, two components of the PRC2 chromatin repressive complex (Supplementary Table **S6**)  Supplementary Table S6

Genes (21): TMEM158 OLFM2 FBLN5 HOXB7 ASTN2 ATP5MF SOX4 NLGN2 SSBP4 RUNX1 ANKRD39 FOSL2 FBLN2 COL16A1 CADPS2 PTGFRN ITM2A TSPAN4 SFRP5 MEIS3 LRRFIP1
Column: 41598_2023_48425_MOESM7_ESM.xlsx-Table_S6a-Unnamed_49
Caption: included SUZ12 and MTF2, two components of the PRC2 chromatin repressive complex (Supplementary Table **S6**)  Supplementary Table S6

Genes (19): KANK4 METRNL PRSS12 CADPS2 FBLN2 VGF FLOT1 ACSL5 TMSB10 CADM3 SSBP4 CHPF SCUBE1 RGL1 SMARCD3 MYL6B RAB3B LPAR2 ST8SIA5
Column: 41598_2023_48425_MOESM7_ESM.xlsx-Table_S6a-Unnamed_50
Caption: included SUZ12 and MTF2, two components of the PRC2 chromatin repressive complex (Supplementary Table **S6**)  Supplementary Table S6

Genes (19): IL34 RPL38 SOX4 RNF182 DLK2 GDNF TMEM53 RASIP1 RXRG FLOT1 LRFN4 RPRM FGFR4 FBLN5 CACNB3 ADAMTS5 B4GALT5 RAMP2 PVALB
Column: 41598_2023_48425_MOESM7_ESM.xlsx-Table_S6a-Unnamed_51
Caption: included SUZ12 and MTF2, two components of the PRC2 chromatin repressive complex (Supplementary Table **S6**)  Supplementary Table S6

Genes (18): METRNL SCUBE1 RBM43 NLGN2 CAMK2D FABP5 NRTN CNIH2 CACNB3 SPRY4 NMU ADRA1D GPC1 CXCL12 C2CD4C CDH13 COL16A1 B4GALT5
Column: 41598_2023_48425_MOESM7_ESM.xlsx-Table_S6a-Unnamed_52
Caption: included SUZ12 and MTF2, two components of the PRC2 chromatin repressive complex (Supplementary Table **S6**)  Supplementary Table S6

Genes (18): SMARCD3 SOX4 RGS20 TUBB3 RHOV CX3CL1 GLDN TMEM53 TSPAN4 PPL MEIS3 ADAMTS5 HSF4 CAMK2D MORC4 CACNB3 LYSMD2 HPCAL1
Column: 41598_2023_48425_MOESM7_ESM.xlsx-Table_S6a-Unnamed_53
Caption: included SUZ12 and MTF2, two components of the PRC2 chromatin repressive complex (Supplementary Table **S6**)  Supplementary Table S6

Genes (16): RXRG FABP5 SOX11 KCNMB4 GFRA2 ANKRD9 CACNB3 IER5L BAIAP2 DLK1 IGFBP7 SOSTDC1 ASTN2 SOX4 TOMM7 RAMP2
Column: 41598_2023_48425_MOESM7_ESM.xlsx-Table_S6a-Unnamed_54
Caption: included SUZ12 and MTF2, two components of the PRC2 chromatin repressive complex (Supplementary Table **S6**)  Supplementary Table S6

Genes (15): DOK4 DLK1 MDGA1 OLFM1 SCUBE3 B4GALT5 IER3 ADRA1D C1QTNF1 ASNS SSBP4 HRK CX3CL1 KCNMB4 RPRM
Column: 41598_2023_48425_MOESM7_ESM.xlsx-Table_S6a-Unnamed_55
Caption: included SUZ12 and MTF2, two components of the PRC2 chromatin repressive complex (Supplementary Table **S6**)  Supplementary Table S6

Genes (15): RGS19 SCN1B GPR68 COL2A1 TSPAN4 GPR27 CACNB3 RPRM MAFF CAMK2D SSBP4 SOX11 CADPS2 GDNF SMARCD3
Column: 41598_2023_48425_MOESM7_ESM.xlsx-Table_S6a-Unnamed_56
Caption: included SUZ12 and MTF2, two components of the PRC2 chromatin repressive complex (Supplementary Table **S6**)  Supplementary Table S6

Genes (11): SFRP5 SNRNP25 SOX4 CACNB3 RGS19 KANK4 PTPRN IER5L S100A13 CACNG5 FGFBP3
Column: 41598_2023_48425_MOESM7_ESM.xlsx-Table_S6a-Unnamed_57
Caption: included SUZ12 and MTF2, two components of the PRC2 chromatin repressive complex (Supplementary Table **S6**)  Supplementary Table S6

Genes (12): PRR7 CX3CL1 SOX4 SSBP4 RUNX1 DLK2 IER5L SCN1B PTGES RGL1 ADA OLFM1
Column: 41598_2023_48425_MOESM7_ESM.xlsx-Table_S6a-Unnamed_58
Caption: included SUZ12 and MTF2, two components of the PRC2 chromatin repressive complex (Supplementary Table **S6**)  Supplementary Table S6

Genes (12): PTGES LRFN4 OLFM2 RGL1 RGS20 GALNT6 AJAP1 CADPS2 TIMM10 GADD45A NR2F2 DIRAS1
Column: 41598_2023_48425_MOESM7_ESM.xlsx-Table_S6a-Unnamed_59
Caption: included SUZ12 and MTF2, two components of the PRC2 chromatin repressive complex (Supplementary Table **S6**)  Supplementary Table S6

Genes (12): NPTX2 ADAMTS5 DLK1 GDNF AJAP1 IER3 PANX1 NME1 RAMP2 SEMA6C GPC1 GADD45B
Column: 41598_2023_48425_MOESM7_ESM.xlsx-Table_S6a-Unnamed_60
Caption: included SUZ12 and MTF2, two components of the PRC2 chromatin repressive complex (Supplementary Table **S6**)  Supplementary Table S6

Genes (12): CHST15 CAMK2D DLK2 HSF4 RAMP2 CGREF1 CXCL12 PYCR1 FOS GPC1 ITPR3 GADD45A
Column: 41598_2023_48425_MOESM7_ESM.xlsx-Table_S6a-Unnamed_61
Caption: included SUZ12 and MTF2, two components of the PRC2 chromatin repressive complex (Supplementary Table **S6**)  Supplementary Table S6

Genes (12): BAG2 RGS20 RPRM TMEM59L PANX1 CITED1 ARRB1 GPC1 HSF4 SERP2 SOX11 SAMD5
Column: 41598_2023_48425_MOESM7_ESM.xlsx-Table_S6a-Unnamed_62
Caption: included SUZ12 and MTF2, two components of the PRC2 chromatin repressive complex (Supplementary Table **S6**)  Supplementary Table S6

Genes (11): PDZD2 LYSMD2 RXRG ROMO1 IGFBP7 DLK1 SPHK1 FRZB VAV2 S100A13 CACNB3
Column: 41598_2023_48425_MOESM7_ESM.xlsx-Table_S6a-Unnamed_63
Caption: included SUZ12 and MTF2, two components of the PRC2 chromatin repressive complex (Supplementary Table **S6**)  Supplementary Table S6

Genes (11): GLDN NAB2 UNC119 BAIAP2 SOX11 SPRY4 HINT2 CLDN11 RUNX1 FOS S1PR3
Column: 41598_2023_48425_MOESM7_ESM.xlsx-Table_S6a-Unnamed_64
Caption: included SUZ12 and MTF2, two components of the PRC2 chromatin repressive complex (Supplementary Table **S6**)  Supplementary Table S6

Genes (10): CLDN12 SOX11 PTPN5 SLC7A1 HHAT INPP4A MEIS3 ADA PRSS12 RASIP1
Column: 41598_2023_48425_MOESM7_ESM.xlsx-Table_S6a-Unnamed_65
Caption: included SUZ12 and MTF2, two components of the PRC2 chromatin repressive complex (Supplementary Table **S6**)  Supplementary Table S6

Genes (9): MDGA1 KCNMB4 CPNE8 PTGES HOXB8 SSBP4 AHR TINAGL1 CRLF1
Column: 41598_2023_48425_MOESM7_ESM.xlsx-Table_S6a-Unnamed_66
Caption: included SUZ12 and MTF2, two components of the PRC2 chromatin repressive complex (Supplementary Table **S6**)  Supplementary Table S6

Genes (8): HRK EGR1 PRSS12 GADD45A HOXB7 CACNB3 SCN1B NAB2
Column: 41598_2023_48425_MOESM7_ESM.xlsx-Table_S6a-Unnamed_67
Caption: included SUZ12 and MTF2, two components of the PRC2 chromatin repressive complex (Supplementary Table **S6**)  Supplementary Table S6

Genes (7): IFFO2 NME1 SEMA4F JUND RPRM SFRP5 SMYD2
Column: 41598_2023_48425_MOESM7_ESM.xlsx-Table_S6a-Unnamed_68
Caption: included SUZ12 and MTF2, two components of the PRC2 chromatin repressive complex (Supplementary Table **S6**)  Supplementary Table S6

Genes (8): ST8SIA5 RASIP1 SEMA6B FJX1 CPNE8 LYPLA2 PRSS12 CGREF1
Column: 41598_2023_48425_MOESM7_ESM.xlsx-Table_S6a-Unnamed_69
Caption: included SUZ12 and MTF2, two components of the PRC2 chromatin repressive complex (Supplementary Table **S6**)  Supplementary Table S6

Genes (8): GDA RPRM SCN1B CACNB3 TMEM59L RXRG TRIB1 CADPS2
Column: 41598_2023_48425_MOESM7_ESM.xlsx-Table_S6a-Unnamed_70
Caption: included SUZ12 and MTF2, two components of the PRC2 chromatin repressive complex (Supplementary Table **S6**)  Supplementary Table S6

Genes (7): POU3F1 TMEM158 SRXN1 MCHR1 PRR7 LPAR3 PDZD2
Column: 41598_2023_48425_MOESM7_ESM.xlsx-Table_S6a-Unnamed_71
Caption: included SUZ12 and MTF2, two components of the PRC2 chromatin repressive complex (Supplementary Table **S6**)  Supplementary Table S6

Genes (7): SOX11 LRRFIP1 GPX4 CAMK2D EGR1 METRNL EMID1
Column: 41598_2023_48425_MOESM7_ESM.xlsx-Table_S6a-Unnamed_72
Caption: included SUZ12 and MTF2, two components of the PRC2 chromatin repressive complex (Supplementary Table **S6**)  Supplementary Table S6

Genes (7): CRYM KLK9 S1PR3 S100A13 SEMA6B IFFO2 VGF
Column: 41598_2023_48425_MOESM7_ESM.xlsx-Table_S6a-Unnamed_73
Caption: included SUZ12 and MTF2, two components of the PRC2 chromatin repressive complex (Supplementary Table **S6**)  Supplementary Table S6

Genes (6): FJX1 GALNT6 UNC119 SNTB1 KLK8 VTN
Column: 41598_2023_48425_MOESM7_ESM.xlsx-Table_S6a-Unnamed_74
Caption: included SUZ12 and MTF2, two components of the PRC2 chromatin repressive complex (Supplementary Table **S6**)  Supplementary Table S6

Genes (6): GDA STEAP3 IGFBP7 GLDN ASTN2 IFNGR2
Column: 41598_2023_48425_MOESM7_ESM.xlsx-Table_S6a-Unnamed_75
Caption: included SUZ12 and MTF2, two components of the PRC2 chromatin repressive complex (Supplementary Table **S6**)  Supplementary Table S6

Genes (5): MORC4 CADPS2 SOX11 ADRA1D FOSL2
Column: 41598_2023_48425_MOESM7_ESM.xlsx-Table_S6a-Unnamed_76
Caption: included SUZ12 and MTF2, two components of the PRC2 chromatin repressive complex (Supplementary Table **S6**)  Supplementary Table S6

Genes (5): RPRM POU3F1 SMARCD3 TMEM59L RAB3B
Column: 41598_2023_48425_MOESM7_ESM.xlsx-Table_S6a-Unnamed_77
Caption: included SUZ12 and MTF2, two components of the PRC2 chromatin repressive complex (Supplementary Table **S6**)  Supplementary Table S6

Genes (6): LGI4 KCNJ12 NSG1 CACNB3 TMEM158 CACNA1H
Column: 41598_2023_48425_MOESM7_ESM.xlsx-Table_S6a-Unnamed_78
Caption: included SUZ12 and MTF2, two components of the PRC2 chromatin repressive complex (Supplementary Table **S6**)  Supplementary Table S6

Genes (5): SOX4 SEMA3G CNIH2 TUBB3 SYT6
Column: 41598_2023_48425_MOESM7_ESM.xlsx-Table_S6a-Unnamed_79
Caption: included SUZ12 and MTF2, two components of the PRC2 chromatin repressive complex (Supplementary Table **S6**)  Supplementary Table S6

Genes (5): TMEM59L SNTB1 SOX4 PPL KLK8
Column: 41598_2023_48425_MOESM7_ESM.xlsx-Table_S6a-Unnamed_81
Caption: included SUZ12 and MTF2, two components of the PRC2 chromatin repressive complex (Supplementary Table **S6**)  Supplementary Table S6

Genes (5): RUNX1 SOSTDC1 STEAP3 LGI4 FGFRL1
Column: 41598_2023_48425_MOESM7_ESM.xlsx-Table_S6a-Unnamed_82
Caption: included SUZ12 and MTF2, two components of the PRC2 chromatin repressive complex (Supplementary Table **S6**)  Supplementary Table S6

Genes (9): E2F1 MYC KDM5B DMRT1 MYCN CREM TAL1 ASH2L FOXO3
Column: 41598_2023_48425_MOESM7_ESM.xlsx-Table_S6c-Unnamed_1
Caption: included SUZ12 and MTF2, two components of the PRC2 chromatin repressive complex (Supplementary Table **S6**)  Supplementary Table S6

Paper: PMC10692148
